Paper: PMC4320548 (part 2 of 2)
Source: Rummagene, which extracts columns of genes from supplementary tables. Genes are given as human symbols even where the study used another organism, and not in the table's order.

Column: 12864_2014_6906_MOESM1_ESM.xlsx-Table_S4-Table_S4_Differentially_expressed_genes_identified_in_both_RNA-Seq_and_Affymetrix_Array_analysed_data_of_single_MCF7_MCF10A_cells_FDR_0_05_FC_2
Genes (156): DNER, TSPYL5, APPBP2, FBLN1, SLC18B1, CPS1, EIF1AX, COL4A2, TGFBR2, REXO2, TSPAN15, TIMM17A, ABLIM3, VEZF1, HIPK1, TRIQK, UAP1, ANGPTL4, SIKE1, ANXA9, CDC50B, PIERCE1, SYTL5, CEBPD, PIP4K2C, PM20D2, ESR1, DDIT4, ASMTL, MKNK2, TUBA4A, NCOA3, PURB, ZNF703, VAV3, NR2F2, ARHGAP23, SLC26A2, NNMT, CLDN4, SLC16A3, PON2, SPARC, TGFBI, SFRP1, INPP1, PALM2AKAP2, RPP25, ZYX, FSTL1, TNS4, DIP2C, LY6K, GPR87, ZNF354C, GRB2, LARGE1, PEX13, RHOB, HPCAL1, BEX2, FOXP1, HES6, TFPI, ADGRL1, ARFGEF3, SYTL2, USP32, PLEKHF2, PGM1, ADGRG1, B3GNT5, TENT5A, KANK1, IFI16, RAB15, CSDE1, ZBTB38, EMP2, FREM2, ERBB3, LAMC2, ASAP1, TBL1X, NOTCH3, GREB1, HENMT1, GATA3, FBXO7, DOLPP1, TFCP2, TRIM33, CAPN2, TEAD2, VIM, NRAS, AP1M2, FKBP5, LRATD1, CXXC5, SLC44A1, IGF1R, GFRA1, ARPC5L, PPM1D, TM4SF1, OAT, FGFBP1, CAVIN3, GRHL2, MREG, SULF2, PROCR, UCP2, GLCCI1, KRT5, INTS2, SECISBP2, RAB40C, CAV1, SULT1E1, CDC42EP3, MGST1, CALD1, LIX1L, EMP1, SFT2D1, SYT1, TCEAL8, KCTD14, STAMBPL1, ZNRF1, ARMCX3, CD44, PITPNM3, EGLN1, COQ8A, ZNF3, FOXO1, RTN4, LHX2, RIN2, NAV2, FBN2, INAFM1, SH2D2A, BCAS3, FERMT1, RAC2, NT5E, USP42, TRIM37, COPS8, BMP7, LYPD6B, MTMR2

Column: 12864_2014_6906_MOESM1_ESM.xlsx-Table_S5-Table_S5_WaferGen_qPCR_primer_sequences_for_173_amplicons
Genes (169): BCAR3, BMP7, CTSD, RANGRF, S100A14, SACK1A, PGM1, SFRP1, RAB34, IGFBP5, FOXA1, GLUL, KRT81, MARCKSL1, ACBD6, CD109, PTGES, GATA3, PREX1, C11orf58, BCAS3, COL6A1, COL4A2, SLPI, YWHAB, TFCP2L1, PGAP4, AP5M1, BUB1B, ABLIM3, AOX1, CDH1, GSE1, IL20RB, NNMT, ANXA1, SLC43A3, BNC1, RPL32, FXYD3, USP3, FOXD1, IGFBP7, SULF2, UGDH, CDC25C, VMA21, NFRKB, AQP3, VCL, TMT1A, TRIQK, TTC6, CLDN4, RPL14, BCAS2, SOX7, HPRT1, CENPN, TRIM33, SLC26A2, ANXA9, COIL, MSN, SLITRK6, EFHD1, TJP2, RAB25, SPINT2, CDC73, RAC2, VCAN, CAVIN1, COL12A1, TMEM14B, VIM, CALM2, TCEAL8, RPS6KB1, SERPINB5, ZNF135, TEAD2, MSMO1, SPARC, GFRA1, CLCA2, SHISA5, TET2, ARRDC1, ENDOG, SLC20A1, RTF2, FAM111B, AKR1B1, ARHGDIB, CDC42EP3, AVPI1, ANTXR1, HIPK1, KRT5, DDIT4, S100P, GREB1, TGFBR2, PLPP2, TPX2, IGFBP4, PSMB8, ZIC1, PFDN4, NHERF1, SYT1, LAMC2, GALNT3, COL4A1, EFEMP1, FOXO1, RRM2, UCP2, DUT, KRT19, FGFBP1, CTDSPL, POLR2G, KIF23, GPX1, TSPAN13, TBC1D30, CEP15, MLH1, GPR87, FBP1, GSTP1, AXL, TOP2A, KRT6A, AURKA, CAV1, TGFBI, PKIB, LIX1L, CLDN7, CENPE, SYTL5, S100A6, NR2F2, HMMR, AGPS, FBLN1, BRINP3, NSDHL, HDAC7, TFF1, CBS, EMP2, CCNE1, CAPN2, B2M, PDPN, OSR2, FHOD3, KRT80, ERBB3, SACK1D, ANGPTL4, MT1E, CCDC170, ANPEP, LRRD1

Column: 12864_2014_6906_MOESM1_ESM.xlsx-Table_S6-Table_S6_NSCLC-PDX_RNA-Seq_EdgeR_analysed_RNA-Seq_data_of_TT_RCIC_MCIC_cells_FDR_0_05_FC_2
Genes (1055): CARNMT1, KHDRBS1, CCNB1, CIRSR, FGFBP1, SPARC, KREMEN2, CGGBP1, ZNF669, FARSA, LSM7, RRBP1, ARPIN-AP3S2, C1orf116, HMGB2, RECQL5, CBX2, TTC33, CLK1, CSKMT, CLDN3, CHD9, RSF1, HRH1, ASNS, IRF3, ARHGAP11A, INTS5, TULP3, CRELD2, B3GALT4, DIS3, ZNF274, KLF9, NR4A1, PLK3, SPRN, COL1A1, TMSB10, SLC49A4, BIRC5, DUT, NOL9, TMEM179B, FAM133B, RAB2A, FOXH1, EIF4A2, UTP14C, IL36RN, RBPJ, CWC22, GATAD2A, SMPDL3B, PTPMT1, PGK2, WDR82, ATAD5, NT5DC2, TMEM222, ATP6V0C, EDARADD, GSTA5, YJEFN3, FOXM1, S100A4, LHCGR, GPR137B, AVL9, PREPL, RSRP1, EXOSC10, GOLGA7, ACTRT3, RPUSD3, NFU1, PSME2, SNX4, TPX2, TMEM181, RHOB, KRT6B, RTL8A, MMGT1, UBE2D2, FNIP1, SPHK1, PSMG3, EIF3J, GPLD1, PROM2, TUSC3, TAFAZZIN, ACP1, PIP4K2A, SNRPA, EME2, SOCS5, LARP1B, LY6G5B, MED10, BCL2L2-PABPN1, ABHD18, RAB6C, ATF1, SERINC2, EXPH5, SFI1, ATP5MG, FHDC1, SPG11, MKI67, ZBTB40, GTPBP8, IL13RA2, EIF5, TEPSIN, GATAD2B, GKAP1, SPRR1A, BRCA1, GSTA3, HLA-F, MAP1LC3A, MSRB2, EIF3CL, DBT, GALNT1, HSD17B8, MAD2L2, DYNLL1, SPG7, BCLAF3, DIO2, SLC29A1, RPLP1, NSFL1C, MRPL35, SCOC, RHNO1, ZNF654, MRPL23, VAX1, RBX1, HJURP, ABRAXAS1, BABAM2, GPX4, FANCE, SUMO2, CLCF1, KPNA6, PTTG2, FXR1, MPV17L2, MT1X, CYB5A, TUBA4A, TEP1, SESTD1, ZBTB43, OOEP, PTGES2, SKAP2, PLP2, SETD3, TK1, UGGT1, HNRNPA3, USF2, PPIAL4G, MRPL54, ACTBL2, CEACAM5, DEXI, ATP6V1F, COA3, FEN1, MT1E, H3-5, CCL28, YWHAQ, ATXN7L3, SRSF10, RAB7A, RILPL1, KGD4, CARD16, SNAPC1, KRT14, PLSCR3, ATPAF1, COQ4, NPHP4, DUSP28, OCEL1, UPP1, SNAI2, XKR8, FAM204A, RPP25, CENPO, GPS1, BMP8B, AMY2B, TEX2, ATP1B1, CERS5, TMEM39B, TXNDC9, MSL2, FKTN, KRT6C, KTI12, THAP4, SERPINA1, PCID2, HSPA6, RICTOR, SPINK6, AAR2, LCN2, WBP2NL, IL17RB, RPL30, DHX35, CAMLG, RIT1, RPL23, PHYKPL, AP1M2, BAHD1, PSMA3, LENG1, NOA1, ING1, IQGAP3, PSMB5, C2CD4A, IFI6, STBD1, LIAS, ELOB, PNISR, PARL, TENT2, DNAJC14, EIF4G2, MRPS28, ASL, SAT1, HSDL1, DDX28, PSMB8, HNRNPH2, GTF2IRD1, MOSMO, PPP2R5D, CNOT1, GPATCH4, COXFA4L3, FAU, RPL26L1, TEN1, CDC42EP2, ICA1, ZNF90, BTG3, PPP4R2, CARS1, MISP3, TPRG1L, VPS18, VHL, HIVEP1, ACTG2, TECPR1, QKI, MUC5AC, PUF60, COMMD6, PNPLA8, HDDC3, ZNF789, HNRNPR, CRYAB, ZIC2, ZBTB44, ASB1, AMD1, AURKB, AP1S1, ZNF354C, JAGN1, BCAT2, CXCL17, SNRNP25, RSPO1, ARL4D, MACIR, ANKRD46, RAB29, TSPAN17, WBP2, MED29, TRAM2, GALNT4, UNC45A, CSAD, SLC2A4RG, LIMK2, CENATAC, ACYP1, CARHSP1, ENC1, TSSC4, SWI5, ZFAND5, ADIRF, C12orf75, GIMAP5, AHNAK2, P3H4, PRICKLE3, DAB2IP, SLC25A5, CDH2, ADPGK, CST6, PABIR2, DDX5, SPRR1B, SLC66A1, DNAJA1, RPL34, RPL39L, ELP2, HLCS, CAVIN1, TP53INP1, MFN1, TOP2A, ARF3, VMP1, SSR4, B3GAT3, EWSR1, ANLN, TUBB2B, IGSF8, AHI1, HNRNPA1, CEACAM6, CDCA7, RPS27, OSBP, BCL7C, SFT2D3, MRPS23, TRADD, PNMA1, TICAM2, JKAMP, SYNM, HAGH, INO80E, AMMECR1L, NCS1, TTC19, MT1F, ADGRE2, MYO1C, DSG3, PSME1, CYB5R3, GSTP1, ZYX, NUP153, TRMT6, CFAP53, SAP18, ENTREP3, MMP10, DNLZ, RPS4X, KHK, GNG5B, EMC8, TNFSF9, CEBPG, U2AF2, NDUFAB1, SPANXD, OGA, DCUN1D1, RGS20, TMEM115, RYBP, MIS18A, SRP54, OAZ2, RPL13, SLPI, DTX3L, VDAC3, LASP1, VKORC1L1, PHF3, BCKDK, MLXIP, USP54, ENO4, NAB1, POLD4, PNKP, PTK6, S100A7, H4C3, TAF10, SCP2, RPS4Y1, USP42, RCOR1, CXCL5, LSM6, EIF2B3, TUBA1A, USE1, ZNF283, ECPAS, MLPH, DPM3, YIPF4, SEC24D, BTBD1, RGS3, CITED2, SMARCA5, AURKA, CSNK2A1, IDH2, GDA, LENG8, PTPN9, CBX7, HSPA1A, CFL1, BCL2A1, TRABD2A, ZNF138, SPSB3, GLCCI1, COPS9, PLOD1, CDSN, TRIM6-TRIM34, ZNF69, VPS13C, NOP10, COPS7A, GJB3, KMT5A, POLA2, PABPC3, ECM1, AGPAT4, MOSPD1, SIK2, SHPK, MAL, CDH11, CUL1, LYPD3, TBC1D24, ASB13, UBE2T, FANCI, H3-3B, PAG1, ARF1, PAXX, C3orf38, COG4, FAM89A, AKR1A1, TENT4B, CLSPN, APOBEC3B, TENM1, ZNF830, ATP5MC2, DDB2, TMEM141, TM9SF2, RBMX, CSRP1, KIAA1549, STMN1, MORF4L1, UBB, CD9, SLC39A13, SLC67A2, MCRS1, DENND4C, ANKRD10, RCC2, MPST, TARBP1, RASA2, ACTR3, FOXRED2, FKBP14, ARLN, STEEP1, MIF, TPMT, CCNL2, UBXN11, CCNDBP1, SH3BGRL3, SLBP, PSENEN, GFUS, CYTH1, SLC27A5, ANKRD26, AKAP17A, EID1, ZBTB39, ZNF276, CD109, G3BP2, SEC61G, PTPN3, HSH2D, SERF2, CNPY4, GNAI2, PI3, TMED8, RAB20, NME3, USP12, S100A8, POMGNT1, ZNF185, SLC67A1, TNFRSF10A, RTL8C, C1QTNF6, CNOT3, UBAP2L, FOSL1, DENND11, VMA21, ELOF1, ZNF560, HMBOX1, SASS6, UTP23, BPHL, SFPQ, CDK2AP2, SENP5, NDUFB8, RTL10, MTF2, ETHE1, FAM120B, MGST3, SAYSD1, HNRNPA2B1, SLC20A1, MAT2A, SPESP1, IER3IP1, HROB, ZNF292, EFTUD2, ZNF524, FOSB, TMEM205, RPL35A, FAM50B, RRP8, TOR2A, LGMN, MRPL28, QTRT1, TMEM70, UQCC3, UROS, PLCXD3, RAP1A, SEMA6D, PRR11, ELP1, MRM3, MEA1, MMAB, LRRD1, YOD1, ILK, HYOU1, CYCS, SOD1, BTG1, PAAF1, POLR3E, KRT86, ACTC1, NAGA, EIF3M, CACNB3, ZFP36L2, STYXL1, ACD, ABCC3, NDUFC2-KCTD14, BTF3L4, PIERCE2, NDUFA11, MYL6, ACO1, IDI2, NKTR, HMOX1, KLF4, ZBTB35, PLPP5, TYW5, TYMS, RPL10L, GMPPA, EIF5AL1, CCDC120, BLOC1S1, BRD9, CYSTM1, TMEM51, CORO7-PAM16, PHPT1, MKRN2, MGST2, PUS1, ZNF148, RBBP7, ABHD11, CDKN1C, HBE1, TIMP1, HDIP1, TMEM131, HNRNPK, CSDE1, GPCPD1, RPL22L1, S100P, RPS18, FAM219B, SAMD9, FRYL, KHSRP, TARDBP, PAM16, GALNT3, GPN2, PPP1R3B, KRTAP11-1, SCFD2, ZFYVE27, UNKL, CLDN10, MMP3, CENPA, GTPBP3, DHPS, NONO, SUMO1, TCEA1, SAA1, FAM76A, PTEN, KBTBD7, SEZ6, RPL15, ICAM3, CDK8, THUMPD1, RAB11FIP4, SRI, DENND3, BRSK1, TUBG2, TULP4, VWDE, PILRB, FABP6, SAP25, RAD51, PDCD10, HSPA4L, UBE2D3, RASGEF1A, ZNF791, DST, MBLAC1, TGOLN2, APRT, SMIM8, SIK1, STK39, HSPA5, GLI2, GSTA1, PGRMC1, S100A9, LUC7L3, ALPK3, LGALS8, ZNF77, NFKBIZ, ZNF813, ELL, RGS19, UBE2V2, EID2, TNFRSF10B, ODC1, NABP1, ANXA1, HOOK2, MIB1, SRSF5, HSPA8, ZNF44, ZMIZ2, NUTF2, TBC1D9B, SPRR2D, PHACTR3, C20orf141, VIM, RNF169, SLC61A1, SPRTN, APMAP, PSMA5, MORF4L2, CRISPLD2, SLC22A5, MRE11, SPIN1, UBE2I, TRA2B, SIAH1, NOS1, SLC10A3, SLC22A3, PSMD11, TMEM125, SERPINB3, RWDD1, SLC35H1, MARCKSL1, GTF3C2, RPAP2, EIF4A1, MED27, TSR3, TMEM230, ZNF436, SLC25A39, STRADA, SLC7A2, GET4, UBE2C, ANKRD39, ZNF33A, METTL3, ALDH1B1, GABARAPL2, SDR39U1, DNAJC30, SPART, RNPC3, CUEDC1, GSTM1, IRF2BPL, SSNA1, PABPC1, RBP7, OSBPL11, HMGA2, MMD, CDK1, SNX2, POLR2K, LAMA5, ZNF267, SLC29A2, ORMDL3, EMX2, MITD1, ISG15, GGA3, MYL9, BET1, TFF1, HDHD3, UBE2L3, USP53, HNRNPF, PAPOLB, GALNT6, ESD, KIFC2, PPP1R14B, RPL28, H2AC13, TANGO2, R3HCC1L, FUT5, EZH1, DBNDD2, RPS3A, GFOD2, GPKOW, SIRAL1, H2AZ1, TMCO4, GPR108, NME6, RPIA, NAP1L1, SENP7, SPPL3, CAPZA1, YKT6, OSBPL8, IL1RN, PRDX1, PRRX1, MSLN, NNMT, KRT6A, TUBB3, FGA, DEFB1, NDUFS3, VPS72, TFAP2C, NRBP1, RAB11B, PRDM15, USP9X, DNAJC22, DCAF10, CCNH, CDCA8, ATP5PD, TCAIM, ZXDC, CDKN3, FUT8, SNRK, PCBP1, FGG, CDCA3, MKNK1, FAABTP, CSNK1A1L, MRPS18C, ZNF394, SPRR2A, PLEC, HSD3B7, NDUFAF8, ATP6V1E2, RRP12, PRC1, GOLGA3, GPT2, TBCCD1, OPN3, SAG, CDC20, SEC61A1, TBPL2, PIM3, SOWAHC, NINJ2, ZHX1-C8orf76, PCBP2, TUBB4A, FZD4, IFITM2, NUSAP1, METTL18, NAA15, TTC39A, PIN4, LMTK2, SAPCD1, KRT34, MRPL46, UBALD1, BHLHE40, MBNL2, SELENOK, GALE, KHDC1L, TMSB4Y, REX1BD, FAM110A, ENTPD1, FKBP1A, CCDC73, BNIP3L, TNIP2, SLC35A4, NUP35, CRKL, SCARB2, SLC12A2, CNN2, NCOA1, PDS5A, VCF1, C1orf198, TLE5, H2BC21, IFI27, H2AC6, UPK3BL1, CERS6, SPRED1, PPP1CC, H2AC25, KIF14, LRFN4, TMED7-TICAM2, FUNDC2, MIA3, PILRA, MAP3K6, ZBTB18, SRPRA, NOP2, IGSF3, WDTC1, ZNF625, ZFP36L1, CLC, FAM184B, PABPN1, DENND1B, RBCK1, NADK, ZNF534, NUPR1, ALYREF, ASPM, DNAAF2, PRPSAP1, FKBP5, USP16, LPCAT3, AHSA1, PEX11B, EDN1, CRACR2B, HACD1, RIOK3, ZNF714, FOXRED1, UBE2E3, FCF1, TMC4, HYLS1, FSTL3, FDXACB1, ETV1, BRI3BP, DNAJC10, TCF7L2, VAMP7, DIP2A, CCNC, RINL, PLEKHJ1, MOAP1, NPM3, AGR2, GMPS, STN1, DCTN6, BRAP, WASL, ZMYM3, SULT2B1, KLHL8, POM121, CGREF1, HSPA1L, MRPL55, PLIN2, ATOSB, H2BC15, BTBD3, GPBP1L1, C11orf68, KRI1, OFD1, SAP30BP, ISG20, C17orf75, RAD51C, DSTYK, ZBTB22, TMEM186, ABRACL, DDX3X, TMEM219, GRB10, WDR5B, DGUOK, EIF2S1, ABCC2, VCP, CDK5RAP3, CDA, RESF1, URGCP, DCAF4, TNFRSF12A, MARCHF5, TAF3, POLR3D, C3, PGK1, PDXP, PNN, ZNF480, SESN2, DCAF4L2, MAGEA10, PTGES3L-AARSD1, SNRNP48, GNG5, PELO, AZGP1, SOCS2, RSBN1L

Column: 12864_2014_6906_MOESM1_ESM.xlsx-Table_S6-Unnamed_1
Genes (1071): RPAP2, LMTK2, FHDC1, TCF7L2, HSPA1A, MRPL54, EIF3M, TICAM2, BTG3, ALYREF, DDB2, SPIN1, AP1S1, VPS18, POLR3E, RPIA, WDR82, VWDE, CST6, PGRMC1, PSME2, NOS1, ZNF394, MBLAC1, TUBG2, JKAMP, RSRP1, ZNF148, ZNF669, ZMIZ2, FSTL3, ZYX, STBD1, COA3, SMARCA5, FXR1, BAHCC1, EXOSC10, PDS5A, HDHD3, VAMP7, TNIP2, HBE1, OSBPL11, FNIP1, UBE2L3, DGUOK, PTK6, PNPLA8, RICTOR, TP53INP1, SMIM8, ATPAF1, LRRD1, SPRR1A, SRSF10, RASGEF1A, G3BP2, SLC66A1, PTEN, FAM133B, NUTF2, RGS20, TPRG1L, BET1, CSDE1, PIP4K2A, PSMB8, ANKRD26, CSRP1, ZNF560, NPHP4, IL36RN, PPP2R5D, CDK8, ZNF276, ADIRF, ATP6V1E2, AHNAK2, SCOC, CRISPLD2, ATP1B1, BTF3L4, DEFB1, GMPS, EIF2B3, ABRACL, GPATCH4, MARCKSL1, ENTREP3, RRP8, SUMO2, TMEM70, UPP1, HSPA6, KLF9, TCAIM, PSMA3, METTL18, TSPAN17, CNOT1, FGFBP1, LIAS, C3orf38, TNFRSF10A, IRF2BPL, S100A8, ADPGK, SLC22A5, NME6, OAZ2, NDUFC2-KCTD14, DENND4C, SEC61G, H2AZ1, SEMA6D, DTX3L, DNAJC30, NR4A1, PPP1CC, LASP1, CERS5, TM9SF2, CFL1, USP16, BRD9, BPHL, MEA1, CIRSR, PDCD10, CENPO, FARSA, HNRNPA3, URGCP, CWC22, PHACTR3, RPLP1, NOA1, YOD1, APOBEC3B, DENND1B, AZGP1, BCLAF3, ZNF283, ATP6V1F, SULT2B1, RNPC3, RBX1, COL1A1, FAM219B, TUBB2B, S100P, NDUFA11, HMOX1, RPS4Y1, ECM1, RAB6C, PGK2, NINJ2, KIFC2, EID2, TMSB10, UBE2D2, DUSP28, MRE11, PLCXD3, SIK1, SPART, RAP1A, SCP2, ACP1, BRCA1, ASNS, SNRK, PCID2, DYNLL1, ALDH1B1, GALE, PILRA, TRMT6, RINL, PSMB5, DNAJA1, VIM, BAHD1, TUBB4A, KHDRBS1, RAB11FIP4, PNMA1, PLEC, ZNF534, TOR2A, MCRS1, LGALS8, NAGA, SSNA1, GIMAP5, H2AC13, SELENOK, NONO, CD9, MRPS18C, U2AF2, RPL15, TIMP1, PLPP5, GALNT3, MT1F, SFI1, SERPINB3, TARBP1, USP54, PREPL, MYL9, RPL13, FKTN, HSD17B8, TMEM181, NAA15, HMBOX1, PAM16, PARL, SESTD1, DDX28, IFI6, TSR3, BTG1, PEX11B, SDR39U1, CARNMT1, RRBP1, TGOLN2, PCBP2, MOSMO, PSMB3, EME2, SH3BGRL3, DDX5, TBPL2, CDCA7, CITED2, OSBPL8, SCARB2, ZNF714, PRC1, OPN3, SNRNP25, PPP4R2, CDC20, LYPD3, SMPDL3B, CENATAC, CLSPN, MKI67, PUS1, TMED8, C3, DCTN6, ZNF813, HLCS, GALNT4, TTC19, HSD3B7, C20orf141, RBCK1, MPST, PRICKLE3, TANGO2, IDH2, ECPAS, FGG, LENG8, PSME1, SPPL3, UGGT1, IL17RB, UNC45A, TMEM51, C12orf75, RTL8C, LAMA5, CDCA8, SPHK1, PNN, UBE2T, GATAD2B, RRP12, UBAP2L, AURKB, DDX3X, ACTC1, EFTUD2, CCDC120, RYBP, ELOB, SAMD9, QTRT1, MRPL55, PRR11, TMEM186, UBE2E3, EDARADD, ETHE1, FOXRED1, MIF, GTPBP8, BRI3BP, SNAPC1, TENT4B, ZIC2, ETV1, GPN2, ZMYM3, TMEM205, DNAAF2, GSTM1, SRI, MT1E, R3HCC1L, SERPINA1, FKBP14, ISG20, NABP1, TMEM39B, CYTH1, NRBP1, GKAP1, DSTYK, CENPA, FRYL, PABPN1, KMT2B, PSMD11, USP9X, SAP25, SENP5, DENND11, MUC5AC, KRTAP11-1, KRI1, TMED7-TICAM2, TBCCD1, TMEM219, RHOB, MYO1C, PSENEN, INO80E, ZNF33A, NCS1, FKBP5, HSPA8, CLC, EID1, SEZ6, PTPMT1, RPL39L, NOP10, H3-5, B3GALT4, MAP1LC3A, PTPN3, KHSRP, SPESP1, POM121C, ASPM, GPR108, FOXH1, AP1M2, VPS72, SAYSD1, RTL8A, COMMD6, VMP1, DIS3, FOSB, SLC49A4, SPRR1B, CDSN, H2BC21, JAGN1, SPRR2A, EZH1, ARPIN-AP3S2, HRH1, FUT5, RPS4X, WBP2NL, TUBA4A, POLR2J2, DNLZ, SPRR2D, STRADA, SOCS2, ZNF354C, DSG3, YKT6, HACD1, ZNF185, MACIR, PRRX1, CNOT3, GSTA1, FOSL1, PILRB, NUP153, PI3, BRSK1, NSFL1C, NDUFB8, DIP2A, EIF5AL1, RAB29, TUBB3, HYLS1, ZNF274, KRT6C, SPRN, MRPS23, SWI5, RGS19, ACYP1, B3GAT3, MBNL2, TYW5, TULP4, THAP4, TNFSF9, TEX2, CDC42EP2, ANKRD46, CRKL, USP42, KRT86, MORF4L1, GPR137B, PAXX, PLP2, FANCE, ZFP36L2, PPIAL4G, KRT6B, IGSF3, COPS7A, MARCHF5, DCAF10, FOXM1, TMEM125, BCL2A1, SNRNP48, SHPK, LIMK2, PTPN9, SLPI, ACO1, RPL26L1, UQCC3, EIF5, ELP1, NADK, COPS9, TYMS, SAPCD1, FEN1, ZNF138, DHPS, HNRNPH2, PABIR2, DIO2, ATP5MG, RSF1, KPNA6, SYNM, TMEM230, NT5DC2, COQ4, PTGES3L-AARSD1, UPK3BL1, ASB13, CD109, ATAD5, FAM120B, CEACAM5, H3-3B, PNISR, RPS18, PUF60, XKR8, ZBTB39, PELO, PAPOLB, TTC33, EMC8, RIOK3, BCAT2, CXCL5, COG4, ZNF654, CUL1, USP12, CRYAB, GTF2H5, FAU, SLC25A5, MIA3, ELL, NFKBIZ, PLSCR3, PRPSAP1, SERF2, YWHAQ, NAP1L1, ZNF267, ZBTB40, ANXA1, ICA1, CLDN3, LSM7, CNN2, WDTC1, RIT1, CYB5R3, RCOR1, KIAA1549, SIRAL1, TRABD2A, DAB2IP, PABPC1, IER3IP1, S100A7, PGBD3, PLOD1, TULP3, BCL2L2-PABPN1, POM121, AMMECR1L, AVL9, STN1, SLC35H1, RBMX, ABRAXAS1, ACD, ISG15, SCFD2, DNAJC22, KHDC1L, TSSC4, SEC24D, BCL7C, HNRNPK, CGREF1, GTF3C2, SPSB3, IGSF8, SNX2, TMC4, ZBTB22, TRADD, SRPRA, EIF4G2, CCNC, MYL6, LUC7L3, PPP1R3B, SPARC, HYOU1, USE1, TCEA1, MGST3, ABCC3, MAP3K6, RCC2, GPX4, CARHSP1, MORF4L2, NOP2, POMGNT1, RPL22L1, PIM3, GTF2IRD1, HJURP, PAG1, PIN4, CCNB1, PROM2, TUSC3, FBXO17, RPS27, SERINC2, VMA21, ICAM3, HSPA1L, MPV17L2, GFOD2, PLK3, ZNF44, NDUFAB1, CYSTM1, H2AC25, TMCO4, ZBTB43, GATAD2A, DCUN1D1, HNRNPR, CEACAM6, MT1X, PTGES2, PRDM15, UBXN11, HSDL1, MRPL46, ZNF830, SOD1, ATP5MC2, BHLHE40, PABPC3, AMD1, RBP7, VDAC3, SLC29A2, ANLN, ANKRD10, NDUFS3, SPG11, H4C5, TPMT, SCO2, UBB, TARDBP, THUMPD1, IRF3, DUT, CCNH, TMEM222, MKNK1, TMEM131, MKRN2, DPM3, SLC10A3, RPP25, TECPR1, UBE2I, AGR2, ACTR3, ZNF90, MLPH, DMAC2L, PDXP, TPX2, GNAI2, RBBP7, LY6G5B, STK39, MRM3, TBC1D9B, GABARAPL2, CAVIN1, SLC29A1, MSRB2, STEEP1, SSR4, KIF14, MRPS28, GRB10, EIF2S1, LPCAT3, RAB11B, IFI27, MOAP1, H2AC6, ESD, EMX2, HNRNPA1, ENTPD1, GGA3, CDA, GNG5B, NFU1, RECQL5, USF2, EIF3J, TMEM179B, ZFP36L1, UTP23, ORMDL3, MED29, CCNDBP1, C11orf68, IL1RN, SLC27A5, MMAB, RNF169, SPG7, CLK1, ASB1, NCOA1, DENND3, EWSR1, RAB7A, EIF3CL, PNKP, TOP2A, CRELD2, HLA-F, METTL3, SAP30BP, HROB, RBPJ, MAGEA10, ARLN, GFUS, CCL28, BBS1, SNRPA, RWDD1, RPL10L, ZNF625, NOL9, SETD3, INTS5, GPKOW, P3H4, MRPL28, SRSF5, VKORC1L1, MAD2L2, SLC2A4RG, TK1, NUP35, SPINK6, HAGH, BLOC1S1, FOXRED2, ZNF77, RHNO1, FAM50B, IFITM2, CSAD, MMP10, KLHL8, SOCS5, STYXL1, ANKRD39, SKAP2, TENM1, TENT2, GET4, UBE2D3, CUEDC1, SLC61A1, SLC35A4, HNRNPF, RPS3A, RTL10, UROS, RAD51, S100A9, SRP54, EXPH5, C2CD4A, MMD, CHD9, HSPA5, FUNDC2, PLEKHJ1, ZBTB18, FAM89A, ARHGAP11A, IL13RA2, MITD1, CLCF1, RPL35A, CNPY4, SOWAHC, APRT, CYCS, ZNF595, PGK1, WBP2, HNRNPA2B1, SLC7A2, DCAF4, NKTR, NAB1, BCKDK, UBE2NL, ALPK3, ENC1, EIF4A1, AGPAT4, VCF1, VPS13C, CYB5A, WASL, OSBP, BIRC5, DNAJC10, KREMEN2, PHYKPL, MRPL35, CXCL17, AMY2B, MRPL23, TNFRSF10B, GPLD1, ACTRT3, ELP2, RGS3, PRDX1, HMGA2, IQGAP3, RPL23, FDXACB1, ZNF69, CDCA3, TRIM6-TRIM34, CORO7-PAM16, SFPQ, FAM110A, RAD51C, CLDN10, ARF1, KBTBD7, POLD4, ZNF292, TXNDC9, MAT2A, GPS1, FANCI, MIB1, YIPF4, ATP6V0C, GOLGA3, UTP14C, UNKL, ZNF791, ASL, KMT5A, CAMLG, RESF1, PCBP1, GPBP1L1, RSPO1, SAP18, DHX35, TAF10, ZNF789, HSPA4L, ORAI1, ATXN7L3, COXFA4L3, LRFN4, LCN2, TMEM115, PSMG3, TEPSIN, CSNK2A1, SPRTN, UBE2V2, HDDC3, BNIP3L, MED27, KRT34, PLIN2, HIVEP1, VAX1, SLC20A1, SAA1, SESN2, CAPZA1, LGMN, KTI12, USP53, CDKN3, UBALD1, MSLN, PAAF1, FZD4, LARP1B, SLC67A1, CFAP53, AAR2, LHCGR, ABHD18, TEP1, NPM3, GPT2, ABCC2, SASS6, ARF3, SLC39A13, CCNL2, FAABTP, SAT1, IDI2, ZNF480, CCDC73, GALNT1, TRA2B, DBNDD2, MSL2, ATOSB, HSH2D, H2BC15, C1orf116, ZNF436, SFT2D3, GSTA5, SIK2, MMP3, CARD16, CDK2AP2, FAM204A, SAG, OCEL1, AURKA, MLXIP, SIAH1, GTPBP3, TUBA1A, OGA, WDR5B, MRPS17, NDUFAF8, YJEFN3, MAL, STMN1, SNX4, SUMO1, BTBD1, CBX2, SEC61A1, ELOF1, BABAM2, RPS4Y2, LENG9, DBT, RPL30, CACNB3, ING1, RPSA2, GMPPA, LENG1, MOSPD1, GLCCI1, PPP1R14B, CEBPG, KLF4, ARL4D, OFD1, KGD4, OOEP, KHK, HDIP1, DEXI, RAB2A, GALNT6, AKR1A1, ZFAND5, SPANXD, TAF3, TEN1, CSKMT, ILK, ZNF524, GSTP1, TNFRSF12A, SLC67A2, EDN1, UBE2C, PSMA5, TBC1D24, DNAJC14, GJB3, CRACR2B, HOOK2, CBX7, SLC22A3, PHF3, PTTG2, AHSA1, POLR2K, TRAM2, DCAF4L2, APMAP, ZBTB35, NUPR1, RPUSD3, CDH11, FABP6, SLC12A2, CDK1, VHL, BTBD3, CARS1, RASA2, POLR3D, ACTG2, TTC39A, QKI, POLA2, TFAP2C, CERS6, MMGT1, FAM76A, MIS18A, TFF1, ODC1, CGGBP1, RSBN1L, MFN1, GSTA3, ADGRE2, CDH2, MTF2, ABHD11, REX1BD, CDKN1C, SENP7, FCF1, EIF4A2, KRT14, GPCPD1, ZFYVE27, AKAP17A, SPRED1, C1QTNF6, LSM6, FKBP1A, GOLGA7, SNAI2, FGA, NUSAP1, KRT6A, ZBTB44, RPL28, PHPT1, ATF1, CSNK1A1L, SLC25A39, ATP5PD, RILPL1, MGST2, DST, TMEM141, BMP8B, C17orf75, SLBP, ACTBL2, VCP, NME3, CDK5RAP3, S100A4, HMGB2, BRAP, GDA, GLI2, TLE5, ENO4, AHI1, FUT8, FAM184B, RAB20, GNG5, NNMT, RPL34, C1orf198, H4C3, GATC, ZXDC, MED10, TMSB4Y
